Paper: PMC10512650
Gene lists read by software from the paper's tables and supplementary files (Rummagene). Names were converted to human gene symbols, whatever the organism studied; row order is not kept.

Column: 12610_2023_Article_199.nxml--Symbol
Caption: negative regulation of chromatin exhibit lower expression levels after GnRHa treatment (Table 2 and **3**)  Gene expression profiles following GnRHa treatment in HIR samples, compared to LIRKDM6ATET1ARID4AARID5BATRXDNMT3AEPC1HDAC1HDAC2HDAC3HDAC8INO80DKDM4AKMT2EPBRM1PRMT2SETD7SMARCA1SMARCA2TSPYL4ARID2ASH1LBAZ2BSCML2SETD2TRDMT1
Genes (26): KMT2E, SMARCA1, SETD7, TET1, KDM6A, TRDMT1, HDAC3, ASH1L, PRMT2, SCML2, HDAC2, ARID5B, BAZ2B, ATRX, HDAC8, EPC1, KDM4A, SMARCA2, INO80D, ARID2, ARID4A, SETD2, PBRM1, HDAC1, DNMT3A, TSPYL4
